Paper: PMC9389082
Source: Rummagene, which extracts columns of genes from supplementary tables. Genes are given as human symbols even where the study used another organism, and not in the table's order.

Column: fgene-13-936658.nxml--Characteristic
Caption: univariate and multivariate Cox analyses are presented as HRs and corresponding 95% CIs in **Table 2**  Univariate and multivariate analyses of training cohortAgeGenderFemaleMaleGradeGrade_IGrade_IIGrade_IIIStageStage_IStage_IIStage_IIIStage_IVTT1T2T3T4MM0M1NN0N1N2N3METTL3METTL14METTL16WTAPVIRMAZC3H13RBM15RBM15BYTHDC1YTHDC2YTHDF1YTHDF2YTHDF3HNRNPCFMR1LRPPRCHNRNPA2B1IGFBP1IGFBP2IGFBP3RBMXFTOALKBH5
Genes (26): LRPPRC ZC3H13 IGFBP3 HNRNPC SLC25A5 ALKBH5 METTL16 RBM15B IGFBP1 IGFBP2 YTHDC1 TBXT METTL14 YTHDF2 WTAP RBMX YTHDF3 YTHDC2 YTHDF1 CD4 METTL3 VIRMA FMR1 HNRNPA2B1 RBM15 FTO
